Paper: PMC6599640
Source: Rummagene, which extracts columns of genes from supplementary tables. Genes are given as human symbols even where the study used another organism, and not in the table's order.

Column: v1.xml-Table_II-Gene_symbol
Genes (16): ADH5, CYP2S1, CYP3A5, ALDH1A1, CYP2C9, CYP1A1, CYP2C8, CYP26A1, ALDH2, ADH6, ALDH1B1, ADH4, ESD, CYP2C19, CYP17A1, CYP3A4

Column: v1.xml-Table_III-Symbol
Genes (15): EPHX1, MGST2, GSTA4, SAT1, GSTK1, ACSL3, GSTO1, GSTP1, ACSL4, DDOST, NAA20, GALNT1, CES1, CES2, COMT
